Gene lists read by software from the paper's tables and supplementary files (Rummagene). Names were converted to human gene symbols, whatever the organism studied; row order is not kept.

Genes (6): IL6, GAPDH, FSHR, TNF, STAR, CYP11A1
Column: main.nxml-Table_1-Gene

Paper: PMC11815890
